Paper: PMC7726493 (part 2 of 2)
Source: Rummagene, which extracts columns of genes from supplementary tables. Genes are given as human symbols even where the study used another organism, and not in the table's order.

Column: EXCLI-19-1459-s-006.xlsx-Bisphenol_S_only_n_195-Gene_Symbol
Caption: supplementary_tables_2B_Differential genes, H9 downregulated
Genes (169): TMEM256, KLF7, COL4A6, TOMM22, PHTF2, BDNF, SKP2, GNA13, CRIP1, PTPN12, PIGC, REEP5, FH, SNX3, POSTN, SOCS2, TGFBR2, COL18A1, CASK, PLEC, VPS35, SPTBN1, NEDD9, KLK6, ABHD17B, NCOA2, FLNA, USP25, SNAP23, F2RL1, PLXNC1, EIF2S3, TMEM230, PDGFC, CEBPD, TIMP1, RER1, RNF6, TMEM64, EFEMP1, TMX1, IGF2BP3, SLC1A1, MBNL2, SVIL, SULF2, PICALM, CCN1, SPRED1, RDH10, CDC42EP3, GRPEL2, FAS, FBLN5, RHOF, NUP133, FHL1, VCAN, PPIC, ADAM9, BANK1, HPS3, PDPN, CAB39, LMBR1, KBTBD2, VDAC1, TIMP4, OSMR, STAT1, CBFB, SH3TC1, B3GALNT2, R3HCC1L, ADAMTS9, JAZF1, LAPTM4B, PGK1, PRNP, CDKN2B, GPR176, TMEM165, TNFRSF10D, FSCN1, ZSWIM7, SERPINH1, SLC4A7, TRAM1, CDC42SE2, GART, YWHAH, TBC1D2, ELL2, SPEN, CBX4, TWF1, LAMA5, TGFBR1, ACLY, PPP1R14A, PDLIM5, SNTB1, DNAAF5, IRF6, YWHAZ, ARHGEF28, CLIC4, PIK3AP1, SENP7, TSEN15, PLPP2, EDF1, FBXO28, LMAN1, CSGALNACT2, PTOV1, HS6ST2, EDIL3, IGF1R, TMEM25, CNN2, SNX13, SLC15A2, BCAT1, MAN2A1, PIEZO1, LTBP3, GASK1B, REEP3, LOXL1, TNFRSF21, COG3, FOSL2, CCNG2, FERMT2, HSF2, NKAIN4, OGFRL1, RPS7, PRSS8, COL4A2, RNF19A, PGRMC1, CARNMT1, FLNB, PANX1, PTP4A1, THBS1, MAPK1IP1L, CBS, SS18, MOSPD1, LOX, C1orf174, HAPSTR1, STK26, CDC50A, MEX3C, GALC, PPP1R3B, DEGS1, ZDHHC5, MAT2A, CXADR, TOR3A, PSAT1, ALDH1B1, GTF2I, TPD52

Column: EXCLI-19-1459-s-006.xlsx-overlap_BPA_BPF_n_190-Gene_Symbol
Caption: supplementary_tables_2B_Differential genes, H9 downregulated
Genes (129): LYVE1, IGFBP4, TNC, PON1, SPOCD1, CXCL8, MMP7, CYP3A7-CYP3A51P, KLHL41, KRT6A, KRT6B, AOC1, UPK1B, LOXL4, SLC44A4, C3, PAPLN, GLIPR1, SLCO2A1, ACTA1, CFH, ADAMTS6, COL22A1, LY96, IGFBP7, INHBE, UACA, ATP10A, C1R, BICC1, CD59, TPM2, PLAAT4, APCS, EHF, A2M, TRABD2B, SLC34A2, HABP2, SYNPO, GC, PMEPA1, ITGA1, HPX, AMIGO2, SCG5, RNASE1, PDZK1IP1, TGFB1I1, INSL4, SERPINA3, SYTL5, COXFA4L3, ADGRF4, NRP2, MYL9, SLC15A2, IL32, ITIH2, CXCL6, CTSH, ADAM19, SPON1, SELENOM, CFTR, FLT1, TNS1, IGFBP2, AFM, PCDH7, SNAP25, CDKN2B, EGR4, CHI3L1, MYL7, TNFRSF19, TM4SF4, NCF2, FILIP1L, GAL, CD44, MUCL1, BPIFA1, ELSPBP1, CXCL1, GPC4, CDA, PDLIM4, CCKBR, SHOC1, FMO1, HHEX, SCN3A, ADAM28, MMP3, ITIH3, HSPB1, F5, TFF3, ODAPH, DPYSL3, SAMSN1, LAMB3, CCL20, CLSTN2, NTS, MGAM, ALOX5AP, CSRP3, ARL14, SERPINA1, CDH6, COL4A1, UGT2B4, CFB, CXCL5, SERPINE1, TM4SF18, SEC14L2, RND1, CP, CES1, ACTG2, ICAM1, INHBA, ALB, TSPAN2, GPX3, ADTRP

Column: EXCLI-19-1459-s-006.xlsx-overlap_BPA_BPS_n_103-Gene_Symbol
Caption: supplementary_tables_2B_Differential genes, H9 downregulated
Genes (71): ACTG2, SCG5, LOXL4, GPC4, TNFRSF19, PDLIM4, PON1, SCN3A, ANGPTL2, ODAPH, CHI3L1, SPOCD1, TAGLN, SAMSN1, LY96, CXCL5, HPX, ACTA1, LAMB3, NTS, DDAH1, ALOX5AP, NCF2, ICAM1, IGFBP2, VIM, FLT1, CXCL8, BICC1, KRT6A, CXCL6, LYVE1, TPM2, INHBA, COL4A1, CYP3A7-CYP3A51P, ACTN1, SELENOM, COXFA4L3, PDZK1IP1, PMEPA1, KRT6B, DKK3, C3, CDA, SLCO2A1, CTSH, SYNPO, INHBE, LMCD1, TFF3, SYTL5, NKAIN4, TNC, ETS1, HHEX, ATP10A, SERPINA1, IGFBP7, FILIP1L, ADAM28, SERPINE1, CDV3, CDKN2B, DPYSL3, CDH6, TRABD2B, SLC44A4, TGFB2, ADGRF4, MYL7

Column: EXCLI-19-1459-s-006.xlsx-overlap_BPF_BPS_n_142-Gene_Symbol
Caption: supplementary_tables_2B_Differential genes, H9 downregulated
Genes (105): LOXL4, TPM2, FLT1, PON2, CHI3L1, MBNL2, KDELR3, HHEX, SYNPO, CDH6, ALOX5AP, CD24, INHBE, UPK1B, COL4A1, CLIC6, ADAM28, SERPINE1, C3, TFF3, NTS, PALMD, TNC, LAMB3, ACTA1, ASS1, CADM4, LY96, DUOX1, DPYSL3, CTSH, CFI, TNFRSF19, TNNC1, LYVE1, SCN3A, SEZ6L2, CD58, CDA, COL18A1, COL4A2, CXCL8, ODAPH, PDZK1IP1, CD44, CDH2, GK3, SLCO2A1, CDK2AP2, FBXO2, CDKN2B, KRT6A, PON1, CLTB, GPC4, CYP3A7-CYP3A51P, GREM1, SLC6A6, TRABD2B, ROR2, PGCKA1, C1S, SIAE, CNTNAP2, PDLIM4, HSPB3, GABRA2, ATP10A, COCH, ADGRA2, JAK1, EFEMP1, CALCR, PMEPA1, NNMT, INHBA, CXCL5, ICAM1, BICC1, KRT6B, DKK1, NCF2, IGFBP7, CLDN1, SELENOM, HPX, SYTL5, SLC44A4, CHST2, CXCL6, TGM2, COXFA4L3, ADGRF4, ACTG2, SAMSN1, FILIP1L, IGFBP2, ITGB1, SERPINA1, SPOCD1, ANGPTL2, MYL7, SCG5, NR5A2, PID1

Column: EXCLI-19-1459-s-006.xlsx-overlap_all_n_87-Gene_Symbol
Caption: supplementary_tables_2B_Differential genes, H9 downregulated
Genes (60): SYNPO, SCN3A, SCG5, PMEPA1, CDH6, SPOCD1, CHI3L1, TPM2, KRT6A, SELENOM, ICAM1, COL4A1, ALOX5AP, ATP10A, C3, TRABD2B, COXFA4L3, SAMSN1, SLCO2A1, CDA, ACTG2, NTS, MYL7, DPYSL3, NCF2, CYP3A7-CYP3A51P, HHEX, INHBE, ACTA1, LY96, PDZK1IP1, LYVE1, SLC44A4, CXCL8, KRT6B, ADAM28, IGFBP7, CTSH, FLT1, LOXL4, CDKN2B, SERPINA1, HPX, PDLIM4, GPC4, SERPINE1, SYTL5, INHBA, TFF3, ADGRF4, PON1, TNC, FILIP1L, CXCL5, IGFBP2, CXCL6, LAMB3, TNFRSF19, BICC1, ODAPH

Column: EXCLI-19-1459-s-006.xlsx-atleast2_n_261-Gene_Symbol
Caption: supplementary_tables_2B_Differential genes, H9 downregulated
Genes (182): ODAPH, SEZ6L2, FBXO2, SHOC1, CD59, CES1, FLT1, PGCKA1, CLTB, ADGRF4, CLSTN2, GPC4, CXCL1, TGM2, CTSH, CDK2AP2, INSL4, CD44, TM4SF4, TNS1, CFB, TNC, CFH, EGR4, CD24, PLAAT4, SPOCD1, ARL14, ACTA1, CDV3, DPYSL3, DKK1, SEC14L2, SLC6A6, CDH6, CNTNAP2, C3, NR5A2, MBNL2, CXCL8, ADAMTS6, TNNC1, LY96, LOXL4, C1S, KLHL41, COL18A1, ATP10A, HSPB1, LAMB3, COCH, SAMSN1, ROR2, PON2, KRT6B, TGFB1I1, CDA, LYVE1, ALB, APCS, ACTN1, DUOX1, KRT6A, PALMD, CD58, MMP7, ITIH2, HPX, CCKBR, CALCR, MGAM, COL4A1, ADAM28, PON1, CHST2, SCG5, BICC1, TPM2, SNAP25, ETS1, ANGPTL2, MMP3, CSRP3, CYP3A7-CYP3A51P, GAL, COL4A2, ITGA1, MYL9, GK3, COL22A1, LMCD1, CXCL6, AOC1, ITGB1, CADM4, INHBA, UACA, AMIGO2, SCN3A, GPX3, HSPB3, CHI3L1, CLIC6, SYNPO, SELENOM, NCF2, ASS1, GABRA2, SERPINA3, F5, AFM, NNMT, PCDH7, TSPAN2, C1R, RND1, GC, COXFA4L3, TRABD2B, IGFBP2, ITIH3, BPIFA1, KDELR3, HHEX, RNASE1, FMO1, SERPINA1, CDKN2B, JAK1, VIM, INHBE, SLC44A4, EFEMP1, TNFRSF19, ICAM1, GLIPR1, GREM1, SIAE, PDLIM4, TAGLN, SLCO2A1, TM4SF18, CP, DKK3, SERPINE1, ALOX5AP, EHF, IGFBP7, IL32, MYL7, UPK1B, SLC15A2, DDAH1, TGFB2, PAPLN, NKAIN4, PID1, FILIP1L, ADGRA2, ADAM19, UGT2B4, A2M, NTS, CFI, CCL20, SYTL5, CXCL5, ELSPBP1, SLC34A2, ADTRP, TFF3, ACTG2, IGFBP4, NRP2, PDZK1IP1, MUCL1, SPON1, CFTR, CLDN1, CDH2, PMEPA1, HABP2

Column: EXCLI-19-1459-s-022.xlsx-Scatter_Plot_2-Unnamed_10; EXCLI-19-1459-s-022.xlsx-Scatter_Plot_2-Unnamed_14
Caption: supplementary_tables_9_M12_BPS_repariert
Genes (20): TP53BP2, GADD45A, NAIP, CD27, BNIP3, BIRC5, TNF, TNFRSF25, FAS, CASP1, TNFRSF10A, TNFSF10, TNFRSF1B, TRAF3, TNFRSF9, AIFM1, CASP4, CD40, CD70, CIDEB

Column: EXCLI-19-1459-s-007.xlsx-atleast2_n_32-genes
Caption: supplementary_tables_3A_GO analysis, Man12 upregulated
Genes (10): CDC6, ATXN2L, ATP6V0D2, PDK3, EML2, DUSP15, NAA25, SDHAF4, OSBP, GNG2

Column: EXCLI-19-1459-s-005.xlsx-Bisphenol_A_only_n_41-Gene_Symbol
Caption: supplementary_tables_2A_Differential genes, H9 upregulated
Genes (32): PPP2R2D, IRAG2, FAM162A, ATP6V0D2, CD93, COL8A2, KBTBD8, ACADSB, AKR1C2, HTRA3, CYP1B1, IFIT2, ANO1, GLRB, SLC16A14, AKR1C1, SORL1, ADCY10, KLB, CSTA, SERPINC1, TRIM22, USP18, OLR1, GAS2, PPM1L, IFI44, PAG1, MX1, LCT, TMEM45B, IFIT3

Column: EXCLI-19-1459-s-005.xlsx-Bisphenol_F_only_n_354-Gene_Symbol
Caption: supplementary_tables_2A_Differential genes, H9 upregulated
Genes (243): MCOLN3, HOXA1, MINDY2, BRD2, SPP1, KCTD12, TMEM97, PLXDC2, HAND1, DCN, PTCD2, TLE4, TRIAP1, SAMD5, BNC1, PLAGL1, SLITRK6, TAC1, GRAMD2A, CYRIA, NUB1, RIMKLB, UNC5B, SMTNL2, ATP2B1, SLC25A37, NOTCH1, GATA3, STYK1, TRIM45, PRTG, SMCO3, RADX, CTHRC1, SESN1, PPP1R10, CCBE1, FIGN, LYPD6, PPM1D, SHISA2, ADAMTS2, MTUS2, SEC14L1, IGFBP3, VAPB, TNFRSF10C, SON, NRK, ADORA2B, HEY1, HOXB7, MDM2, NSG1, TMEM38B, SLC27A6, C18orf54, GAS7, RSL1D1, UNC5C, MMP28, VTCN1, PTN, DUSP15, BCL11A, COL12A1, GDF15, CHN2, RNASEH1, TTBK2, JUN, LRP2, H2AC6, EZR, SYTL1, MED13L, KDR, FEZ1, PBX1, MATN2, ATF5, SPATA18, FAS, NDNF, GUCY1A1, CRH, TM7SF3, TMTC2, AXL, EDNRB, LYPD6B, HAPLN1, RBP2, FARSB, PPFIBP1, PCLO, HIP1, COL3A1, GLT8D2, LYRM7, TAF3, SP4, NLGN4X, HOXA3, TCEAL7, CSF2RA, PLPP3, SCUBE3, ZBTB21, AIM2, RBM39, IRX2, EPN3, NEFL, GABRP, TCF4, RBMS1, NAP1L3, CHML, HSPA6, E2F7, ZNF395, TXNIP, SOX7, ANKS1A, PRSS12, KCNQ5, VGLL1, BRD4, SLC25A36, PDK4, CYBRD1, TGFBI, TRIM55, DDR2, SCARA3, SPIN4, SMOC2, SVIP, FLNC, MEIS1, SFSWAP, ACSL3, BBX, GUCY1B1, AEN, EMP1, MYH6, TFRC, CDON, TBL1X, RGS16, CPT1A, CEP85L, KCTD1, FOXO3, SLC16A9, NR2F2, LSM11, MXRA5, CHD9, DSC2, CUZD1, CRISPLD2, RUNX1T1, MBOAT2, USP37, LEF1, DCAF7, ANKRD1, NIBAN1, LRRN4, UST, TNFSF15, SULF1, MME, GPR50, NTRK2, ZBTB40, SMCHD1, EID2B, ENPEP, LUM, ELOVL4, MSX1, ST3GAL1, CCN4, TIAM1, WASF2, BNC2, AMOT, FBN2, SFMBT2, DPY19L2, PPP1R15A, PNMT, ADAMTS18, WDR72, PDZRN3, CDK6, HOXB2, RFX3, SQSTM1, ADH4, PGAP1, TPR, NCR3LG1, OTUD7B, ASAP1, SEMA6D, IQGAP1, DPPA4, PLIN2, CSNK1G1, AMOTL1, DDX17, MEIS2, H1-0, ITM2A, SV2A, PTPN14, GIGYF2, ZMAT3, DLK1, COBLL1, MBD2, SVEP1, BOC, DMAC1, SKIC8, GJB6, EYA1, MEST, LHFPL6, MDM4, TMEM40, HOXB6, FBXO22, ABL2, FDXR, IGDCC3, USP36, OSR1

Column: EXCLI-19-1459-s-005.xlsx-Bisphenol_S_only_n_424-Gene_Symbol
Caption: supplementary_tables_2A_Differential genes, H9 upregulated
Genes (240): KLF9, LGALS14, TACC1, HDIP1, SLC6A13, ETNPPL, B2M, TFAP2C, HP1BP3, TPM1, CWF19L2, C2orf72, DSCC1, DRC11, ILRUN, MEF2A, PPIA, KCNT2, PTPN13, ITCH, ADAM12, ASPM, STXBP5, ATP7A, PPM1A, SGK2, RASA1, GPATCH2L, MDN1, PHF20L1, NUMA1, UGGT2, ZNF750, CYRIA, ZNF655, SLAIN2, ZNF367, C6orf62, GRB14, HSD17B1, ACER3, EIF3M, GBA3, ERVW-1, HSD3B1, GPSM2, FBXO22, CHM, DENND1B, CDC14B, CLDN2, RAB18, SMAD9, ARSB, ZNF91, MAGI1, TREM1, ATP11A, MX2, KAZN, OGA, MIS18BP1, MATR3, BOD1L1, WNK3, PRKRA, RFC5, EVI5, FAM111B, BLNK, ZGRF1, NRDC, XAF1, CDKN1C, CLIP1, ASXL2, KRR1, LINS1, NAMPT, ZNF224, SAMHD1, SEPTIN7, IWS1, CSTF3, HIF3A, KRAS, ZBTB20, USP31, PNPLA3, VPS13A, GGA1, CEP350, INHBC, SERPINA10, SLC10A1, DEPDC1B, GAS2L3, MTTP, MAFB, ALDOB, CDCA7L, CDK9, AKR1D1, DEPDC1, POGK, CYP8B1, DOP1A, ZNF207, GLUL, TASOR2, NCAPG, SPAG9, PTAR1, MYO1B, NUF2, CRYZL1, HLF, LGALS13, DAB2, IFITM1, INTS6, MCM8, TRAPPC10, RAB3B, NAPEPLD, SGO2, HOPX, IDI1, ATF6, API5, AGBL3, SLC26A3, SMLR1, ACSM2A, ESRRG, DENND5B, ZMYM5, BST2, KDM6B, INO80D, THSD4, UBE2B, HMMR, CCNE2, RNPC3, SALL1, CALM3, HSD11B2, KMT2C, PDK3, GATM, FYB2, DDX60L, RUFY3, FAM3C, PDCD6, PPP1R12B, GOPC, BARD1, PRPF38B, FYRD1, SRGAP1, PNISR, MARCHF6, EML4, MYLIP, LTN1, CDK1, MED6, CGA, CCNC, DIS3L2, PSIP1, TRA2A, SNRPA1, AGXT, DPYD, CYP19A1, G3BP1, TOP2A, FABP1, ANKRD36, KNG1, PPIG, KIF11, XPO7, TRAK2, ATP6V0A2, SCAF4, H3-3A, EHBP1, PDZD2, AVPR1A, SIX4, CELF4, IGFBP5, PDE4DIP, KNL1, SLC16A7, INSIG1, FKBP11, DDX6, LIFR, RSBN1, IAH1, SLC44A1, CUX1, C3orf85, STAT3, PROX1, CRABP2, AASS, CDC42, GPR155, PCBP2, DIO1, EIF3C, HEATR3, CSNK1A1, TBL1X, CYP4X1, VMP1, APOC1, ERGIC2, HMGCS1, CXCL12, MYCN, TGFBR3, SDHAF4, PPP2R3C, ZNF107, PLK4, GRB10, EIF5B, ARG1, ING3, IFNGR1, RNF213, UBE2QL1, CDC25A

Column: EXCLI-19-1459-s-005.xlsx-overlap_BPA_BPF_n_49-Gene_Symbol
Caption: supplementary_tables_2A_Differential genes, H9 upregulated
Genes (39): NRG1, LAMP3, PTX3, GATAD1, TMTC1, ZNF397, HERC5, FRZB, PTGR1, RIPOR2, GDF15, TNFRSF10C, TGFBR3, RRM2B, FTH1, TMEM255A, MAB21L2, ZMYM2, NQO1, NEFL, PLA2G4A, CYP1A1, GJA5, GNG2, SFTPD, DCN, KICS2, PRKAR2B, UQCRC2, IFIT2, TKT, MME, MDM2, HSPA4L, MICB, TMEM100, CLGN, CA8, IL18R1

Column: EXCLI-19-1459-s-005.xlsx-overlap_BPA_BPS_n_45-Gene_Symbol
Caption: supplementary_tables_2A_Differential genes, H9 upregulated
Genes (40): AGR2, GATAD1, IFI27, TMTC1, RSAD2, IFIH1, SLC35G1, ID4, IFIT1, CYP1A1, IFIT2, MBL2, OAS1, IFI44L, XAF1, PTGR1, GLUL, SERPINC1, IFI44, NT5E, HAMP, HERC5, G6PC1, SAMD9, ZNF397, UQCRC2, OAS2, AKR1C3, SULT2A1, LEAP2, TGFBR3, BHMT, CMPK2, MICB, PLG, SLCO4C1, ZMYM2, DDX60, TMEM170B, HLF

Column: EXCLI-19-1459-s-005.xlsx-overlap_BPF_BPS_n_311-Gene_Symbol
Caption: supplementary_tables_2A_Differential genes, H9 upregulated
Genes (198): DOCK9, WASL, MBD2, HERC5, NR1D2, CACNA2D3, RYBP, ZNF451, NOG, HSPA6, LUC7L3, KAT6A, ANKRD13A, ZNF345, TFAP2A, CERT1, SECISBP2L, NASP, IGDCC3, ZNF652, ELK4, MARVELD2, KATNBL1, ERVFRD-1, PRDM5, GPR37, CCDC93, TCF4, UHMK1, RAB5A, EMP1, PTGR1, TMTC1, TFAP2B, TRMT13, G3BP1, EPB41L3, TAF1B, KCNJ2, ZFYVE16, SKI, LHFPL6, S100A7, ITPRIPL2, EZR, PPARA, GAS1, DCAF7, PCK1, NTRK2, PTN, GUCY1A1, NAA25, CLDN10, COL15A1, FREM2, TMEM97, RABGAP1L, DICER1, MSX2, ZMYM2, TMEM192, SLC16A6, RNF213, U2SURP, XPO1, UNC5C, HOXB3, ZCCHC2, ATAD2, CLK4, SLC25A36, ZNF83, KIF13A, MRPS5, CRIPT, ZNF518A, RUNX1T1, IFIT2, CNN3, PPP1R12A, PPA2, NXPH2, TMTC2, N4BP2, SLIT2, RBM5, N4BP2L2, SOX11, YLPM1, SMURF2, EFS, UBN2, TAF15, SSPN, SDAD1, NUP58, RBMS3, IGFBPL1, KANSL1, NSG1, ZNF207, NRIP1, CBL, SERTAD4, TENT2, FGFR1OP2, CUL4A, PRTG, SSBP1, LYPD6, NUCKS1, QSER1, HEY1, NKTR, NID2, WDR11, KDM4B, ATP6V0E1, NAV1, FIGN, SMIM14, CEP350, U2AF1, BDP1, CFLAR, TBL1X, ZBED6, SQSTM1, ANKRD12, SLC25A37, MACIR, TGFBR3, TAOK1, MICB, CCND2, GUCA1A, CSNK1A1, LSM14B, GOLGA8A, SLC35A3, KLHL42, COL12A1, HYCC2, GATAD1, CDCA7, CLCN5, S100A9, GTF2A2, WNK1, CYP1A1, KCNMA1, ID4, SPEN, PAPPA2, MORF4L2, RAD23B, NIPBL, IGF1R, CRLS1, NDUFS1, HELLS, RICTOR, CAB39L, ZNF493, SPPL2A, DCAF10, QKI, UQCRC2, COL1A2, SOX9, ARGLU1, ZNF397, LUM, PIK3R1, TMEM267, KLHL28, NFAT5, DNAJC21, IGFBP5, CBX5, PLEKHB2, PPFIBP1, TAF13, MTUS2, GIGYF1, FUS, SOX4, ITGB5, EGR1, TRA2A, MDM4, SRSF11, DDX17, SLC38A9, SLC20A1, MUC15, YME1L1

Column: EXCLI-19-1459-s-005.xlsx-overlap_all_n_12-Gene_Symbol
Caption: supplementary_tables_2A_Differential genes, H9 upregulated
Genes (11): ZMYM2, TMTC1, GATAD1, MICB, TGFBR3, HERC5, ZNF397, UQCRC2, PTGR1, IFIT2, CYP1A1

Column: EXCLI-19-1459-s-005.xlsx-atleast2_n_381-Gene_Symbol
Caption: supplementary_tables_2A_Differential genes, H9 upregulated
Genes (254): ZNF493, SULT2A1, TGFBR3, RAD23B, FRZB, TAF13, MBL2, ID4, TRA2A, DCAF10, DNAJC21, IGFBPL1, PPP1R12A, BDP1, SQSTM1, MSX2, NUP58, NRG1, PLA2G4A, TRMT13, IFI44L, CBL, DDX17, PRDM5, KDM4B, TFAP2B, IGFBP5, ARGLU1, GUCA1A, NIPBL, MDM2, WNK1, GLUL, MARVELD2, YLPM1, TMEM267, HAMP, CLCN5, UBN2, PPA2, ANKRD12, EZR, SFTPD, LAMP3, HOXB3, NTRK2, HELLS, CCDC93, KATNBL1, GUCY1A1, MUC15, SLC20A1, MME, ELK4, SLC25A36, RIPOR2, SLC35A3, COL15A1, CLGN, PPFIBP1, CCND2, ZNF652, TAF1B, TMEM97, IFIT1, TMEM192, MICB, PRKAR2B, TAF15, G6PC1, AGR2, CLDN10, CLK4, CSNK1A1, TENT2, GDF15, ATP6V0E1, CNN3, SSBP1, DDX60, NASP, NT5E, CRIPT, RNF213, CA8, MAB21L2, OAS1, DCAF7, COL1A2, TCF4, SLC38A9, RUNX1T1, LHFPL6, SLC25A37, ZNF397, IL18R1, SERPINC1, TMTC1, PIK3R1, IFI44, HERC5, MDM4, KANSL1, NFAT5, NOG, PAPPA2, NXPH2, KLHL42, PPARA, IFIT2, HSPA6, FTH1, NDUFS1, TMEM100, ITGB5, FIGN, ITPRIPL2, EFS, CACNA2D3, LUC7L3, GATAD1, ZCCHC2, SECISBP2L, CEP350, SLIT2, TMEM255A, NEFL, TNFRSF10C, FUS, LUM, MACIR, QKI, CYP1A1, PLG, CRLS1, SOX4, UNC5C, IFI27, ZNF451, LYPD6, CUL4A, ERVFRD-1, TKT, TBL1X, N4BP2L2, CERT1, WASL, SPPL2A, WDR11, QSER1, IFIH1, RABGAP1L, PTN, NAV1, PLEKHB2, HYCC2, MRPS5, KCNMA1, YME1L1, TAOK1, KICS2, GJA5, GTF2A2, LSM14B, G3BP1, NKTR, GOLGA8A, RRM2B, NR1D2, RBM5, ATAD2, PTX3, SLC16A6, SRSF11, SDAD1, ZMYM2, MORF4L2, EGR1, ZBED6, DOCK9, BHMT, FGFR1OP2, LEAP2, SLC35G1, HSPA4L, UHMK1, PRTG, GPR37, ZNF207, MBD2, S100A9, DCN, S100A7, OAS2, XAF1, KIF13A, NQO1, IGDCC3, EMP1, PCK1, SAMD9, SPEN, ZNF518A, N4BP2, CMPK2, NAA25, SOX11, HLF, SLCO4C1, GAS1, RICTOR, SKI, RBMS3, TFAP2A, U2AF1, CDCA7, CAB39L, UQCRC2, EPB41L3, NID2, MTUS2, U2SURP, KAT6A, GIGYF1, PTGR1, ZFYVE16, SOX9, FREM2, XPO1, NUCKS1, NRIP1, TMTC2, RSAD2, IGF1R, SERTAD4, GNG2, NSG1, KLHL28, AKR1C3, SSPN, RAB5A, RYBP, TMEM170B, HEY1, COL12A1, ZNF83, DICER1, SMIM14, ANKRD13A, CFLAR, SMURF2, ZNF345, CBX5, KCNJ2

Column: EXCLI-19-1459-s-028.xlsx-Scatter_Plot_2-Unnamed_10; EXCLI-19-1459-s-028.xlsx-Scatter_Plot_2-Unnamed_14
Caption: supplementary_tables_10_H9_BPS
Genes (12): TNF, CD40LG, FASLG, TNFRSF1B, TP73, BCL2L10, IL10, CD70, CASP14, CD27, LTA, TNFSF10
